Paper: PMC10951309
Source: Rummagene, which extracts columns of genes from supplementary tables. Genes are given as human symbols even where the study used another organism, and not in the table's order.

Column: 41467_2024_46692_MOESM2_ESM.pdf-7-HSP90AB1
Genes (20): MT-CO2 NAMPT HSP90B1 S100A11 CALM1 ATP5MG EZR GNB2 EIF4A1 UBB RPS3 TMA7 LMNA COX4I1 RPS15A HNRNPH1 RAC2 HSP90AB1 PFN1 RPS16

Column: 41467_2024_46692_MOESM2_ESM.pdf-8-RPL13A
Genes (16): S100A9 TMA7 RPL23 HSP90AB1 HNRNPA3 FCER1G HSP90B1 HNRNPH1 LMNA UBB WIPF1 MT-CO2 DYNC1H1 CSTA CALM1 MIF

Column: 41467_2024_46692_MOESM2_ESM.pdf-9-CTAG2
Genes (22): S100B TMEM176A ACCS DDX43 ALOX5AP RHOB FOLR3 HILPDA MT2A CXCL10 S100P CLEC4F ADAMTS10 AK5 FOSB ARHGEF10 AP3M2 AKIRIN2 HBB CTAG2 HSPA1A PTGDS

Column: 41467_2024_46692_MOESM2_ESM.pdf-10-ARL5B
Genes (41): CD72 BCL2L11 ASF1A HBB CKAP4 EIF5A BAG3 DPY19L1 ITGAD BICDL1 HLA-DRB1 JPT1 HES4 BAALC ICAM1 FOSB CLDND1 GSC EEIG1 HBA2 KCTD10 IRGQ COL13A1 FABP5 HSPA6 COLQ CNFN GSN CD226 DOHH FHL3 CSF2 CAPN5 GLCE CARD16 BIRC2 ITM2C CACNB1 CISH TAMALIN GSDMA

Column: 41467_2024_46692_MOESM2_ESM.pdf-11-KIF13A
Genes (41): MCTP1 PRKAR1A MAN2A1 NFE2L2 NDRG1 TMIGD2 STARD3NL RIN3 PAFAH2 LAIR2 MVB12B SCRN1 PLK3 TNFSF14 OTUD1 SIGLEC7 PCYOX1 MLLT11 SLC6A4 SLC35G2 NFKBID RHOBTB3 PDZD2 MAFB MAS1 SYNJ2 MT1E PADI4 P2RX5 SPTLC3 LZTFL1 OTUD7A SMIM3 TLE1 OTULIN NANS PTPRM PDXDC1 S1PR5 NDST1 RBPMS2

Column: 41467_2024_46692_MOESM2_ESM.pdf-12-TOB2
Genes (39): KLRC1 ZCCHC10 GNLY UEVLD EFNB2 FGL2 FABP5 ZNF595 ZNF516 ZNF710 YBX3 ZBTB38 ZNF618 NR4A1 CCNE2 USP13 CD83 CCR6 ZMAT4 BIN1 RPS26 ZNF529 MAP1A FOSB VASN FSCN1 EOMES HBG2 ARHGEF10 RHOB CD74 TSPAN3 ZNF260 ZRANB2 SMDT1 IFIT2 OAT XRRA1 PRDX1

Column: 41467_2024_46692_MOESM2_ESM.pdf-13-TMA7
Genes (31): XCL1 HSPA2 JPT1 KLRC3 CCNE2 IFI30 ZNF296 AMN1 BZW2 KLHL15 UBE2D1 LAIR2 ING1 CXCL10 SLC25A19 RASD1 SLC12A7 TOB2 HSPH1 COL18A1 PGGHG SLC16A1 BIN1 LMNA ZNF683 ETV7 JCHAIN YBX3 HSD17B11 TNFSF9 RCOR1

Column: 41467_2024_46692_MOESM4_ESM.xlsx-Data_1-Unnamed_2
Genes (1432): CD5L SPRR3 F7 CUL3 GLRX SELL GSTM3 NDST1 LY6D GM2A NPC2 C5 AGO2 RAB35 IDH1 SPRR1B FLG CCIN RPL29 NAP1L4 ANXA4 HINT1 PITHD1 COX4I1 ADH1B QPCT MDH2 ENO3 CALM1 VCP GOT2 EEF1A1 TES CARS1 CHRDL2 USP15 FRZB SOST HNRNPK P4HB LIMS1 PSMB2 PI3 RANGAP1 RPL5 KPRP LYPD3 PDLIM1 TF KRTDAP RNASE3 C1RL FBN1 COL1A2 MAPRE1 F11 FN1 RAB2A SNRPD2 EIF1AY HPRT1 RPL23 CSRP1 HS3ST3B1 S100A7A MFAP5 ENO2 BLVRB TSPAN9 GLA FAU STC1 GSTP1 HSP90B1 CST3 MYL12B IVL TXNDC17 RTN4 RNASE4 MDK MASP1 RAC2 RPS8 ADAMDEC1 GLIPR2 METRNL FLNA PRELP CFHR1 CD99 HK1 ADIPOQ SPINK5 APP PAM MYO18A C1QTNF3 YWHAG C8B COLEC11 RP2 ARG1 SERPINE2 HLA-A HNRNPH3 ZFTRAF1 GOT1 TPM3 FUCA1 PRPSAP1 SAA4 ECM1 RELN NONO CAPN2 YWHAQ LY6G6C GNS SLPI FHL1 FAT1 DPT MMP19 CAPZA2 RDH12 RPL3 HBD FAM20C ETFB OLFML1 PDIA4 HPSE EEF1G CAMP RPS3A AMPD3 SBDS AQP1 CEMIP VARS1 ALDOA ANXA7 ARF5 KLK10 CCT4 BPIFB1 MYOC CAPZB FLNB ARPC1B CFL1 BTD RPL10 CYFIP1 LACRT PF4V1 LAP3 TPI1 PLIN2 PLAT IQGAP2 PSMD9 FSTL1 BPI SERPINA1 ADAM10 KIAA0319L MYH9 RPLP2 PHB2 PADI4 LASP1 CASP14 PRDX6 AGT ME1 NUDT5 H3C12 APEX1 CDC42 CAVIN2 GLG1 SPP2 IDE PNP RPS15A CHMP6 GNL1 RPS19 GSTO1 PARK7 STIP1 HAGH DMKN SRI VAMP3 BTF3 LAMP2 PFKM VEGFD YWHAH CLC CXCL12 HNRNPC NEU2 DNAJB1 PACSIN2 MYH14 PSMD12 CCL14 ARHGAP45 SERPINA7 HNRNPL ACTA2 DMBT1 RPS6KA3 WDR1 STK10 ASAP1 CNN2 LYZ MFGE8 SBSN KRAS GPX4 DNASE1L3 DIPK2A SERPING1 HEXB RAB27B ATP6V1A CALML5 PCMT1 HBB ATP12A VDAC1 SDCBP H1-0 KRT9 MTHFD1 CD226 VDAC2 ATP5F1A APEH HNRNPH2 GBA1 A2M TAGLN2 C8G SERPINB3 DBH RPL18 ANXA8 PZP CORO1B HGFAC DSTN INHBC ABCF1 PLXDC2 IGFALS TIMP3 CHGB ACP1 PON3 ACTB F5 KIAA0825 DNAJC3 PRDX2 SOD2 ATP5PD MYL6 PAICS DIAPH1 PLP2 GNAZ SMIM1 GNLY FGL2 TCEA1 TAOK3 FABP5 ROCK2 FCGR3B SFRP2 CD63 HNRNPH1 CAP1 TWF2 HMGB1 APCS FBXO7 DYNLL1 ARF3 EPB41 FGA SPTA1 NRP1 IGLL1 YBX1 MPIG6B ZG16 CCN2 PEBP1 PDAP1 IQGAP1 KRT17 HEBP1 KRT85 PLCG2 LCP1 LGALS3 ATP5PO OSTF1 ITLN1 CILP JCHAIN EIF4A1 SFRP4 AHSP ASPH HP IRAK4 TUBA1B PLEC DSC1 PPT1 RCC2 RPL19 YWHAZ PABPC1 TTR CXCL3 PRSS3 SEMA3B VTA1 SPTB ASAH1 UNC13D MMRN1 CTSB GFUS HGS SLURP1 PSMA3 CPB2 PTBP1 KRT3 EIF3D PKM TFPI INHBB VDAC3 SERPINF1 FLOT1 CCT7 S100A7 BMP1 CTSL SYTL4 CRKL ATP6V1B2 DNM2 JSRP1 PLBD1 HSPA1A EIF4G1 TPP1 CCL18 ATP5F1B HRNR KRT78 TMSB4X PBXIP1 VASP PLA2G4E TUBB PSMC5 SNED1 PIGR CS MST1 PNLIP SKAP2 PCOLCE S100A10 GPI MXRA5 CORO1A OPLAH NUCLEOLIN SOD3 ACTR3 PTGDS LOXL1 CCT8 ECM2 DKK1 APOH EBI3 APOC4 GLB1 KRT1 LRG1 NSD2 STX7 IGFBP2 EIF2S3 ST3GAL6 RPS7 SERPINB4 SERPINB1 PRKACB RPL14 CRISPLD2 CD151 RAB11A PODN LGALSL NAPA ANOS1 MGAT1 RAP1B AMY2A PSAPL1 PGK2 ACO2 CDA NIBAN2 CFD PCBP1 ANXA2 SERPINB2 FCN2 SGSH PDCD10 TNFAIP8 PLA2G12B APMAP SERPINA12 HNRNPM TOLLIP GRN PRPS1 UBE2O HADHB PDGFD KLKB1 ACAA2 CLTC CRTAC1 H1-5 DSP C1R SH3PXD2B RPL13A ANTXR2 PLTP H2BC12 DLD MMP3 CNDP1 KRT82 HBZ CTSD CORO1C UQCRC1 HLA-DRA CRISPLD1 GANAB HABP2 FASN APOC1 H4C16 FUS AZGP1 LCN2 ALDOB RPS3 CHID1 ADD1 LOC102724971 SRSF3 GDI2 ITGB3 VPS29 DSC3 TCN2 MYL1 VEGFC WDR44 GPX1 CNP ECH1 LTF COMP LDHA NUCKS1 RPL8 OAF CCT2 SCRN3 TALDO1 PSMB7 SFRP1 HSPA9 TMEM40 SRSF7 ADH4 RAB21 DPM3 ASS1 C4BPB EIF3B ARRB2 MUC5B SERPINB7 TUBA1C MGP PROS1 TUBB1 DHX15 THBS4 METAP2 MASP2 LNPEP GNG12 EFEMP1 G6PD ILF3 TMED9 SULT2B1 MMP14 MBL2 AHSG OLFML2A GSTM1 CIRBP AZU1 KRT23 MYCT1 UROD ANGPTL4 STX4 APLP2 AGA GMPR2 RBM3 BCHE GDPD3 S100A6 ADAMTS13 KPLCE TPM1 MYH2 RAP2B PIN4 LSR ENG COL18A1 CAPN1 KRT77 PEPD RGS10 PSMF1 EXT1 MIA C1orf56 LMAN2 BASP1 SERPINA10 DDX3X NDNF HNRNPA1 ITIH3 DCXR HMOX1 EPRS1 F9 STX11 FCN3 RPL7 KRT6B RAB5A PDIA6 RAC1 RPL27A PHB1 HDGFL2 RAB5C SCGB3A1 KRT15 KRT6C S100A9 VPS4B ANXA5 PFKP THBS3 VTN HSPB1 KRT6A LY6G6F PRKAR1A LGALS7B ADM HMGA1 IGFBP3 PDGFB GALE NOTUM RPL4 CTTN C4A HSPA5 MPO MAN2A1 PLD3 PARVB SAR1A CRP KLK14 SKP1 S100P ARPC4 ENO1 TXNDC5 CTSW KRT72 F13A1 ARHGDIA ALOXE3 HNRNPU ALYREF APOM PMVK ECRG4 USP14 PDGFA RAB8A AQR TGM5 HLA-DRB3 ST8SIA4 PSMD10 CD59 SPON1 UBE2N PSMA7 APOF KRT80 HBQ1 TNFSF13 CANX RAB1B ATRN ADAMTS5 ELN HMGB2 SERPINA5 IGF2 EIF2S1 DOK2 EMILIN1 RPS14 F12 CALU MAN1A1 PGD LTBP1 YWHAE RBAK FBLN7 MMP25 ANGPTL3 IGFBP1 DTD1 PPL CILP2 PLA2G7 SDR16C5 BTK TLN1 SYNCRIP LCAT DLST RASA3 HPX UBL3 SLC2A3 GLUL EFEMP2 LSM2 C2 SAA2 HNRNPA2B1 RPS25 GDA RPLP0 FN3K FLOT2 PIK3CA AHCYL1 TIPE2 GPT CDC42BPB GPX3 ALDH7A1 FGG PRNP RPL26 SRSF2 RAB6A AHNAK KRT79 OLA1 CKMT1B ZYX KRT76 F8 TFRC OLFML3 CAND1 PFKL MIF TPM2 SPRR2D GSDMA PCSK9 NME1 ITIH2 SPON2 PURA NPEPPS MAPK1IP1L RALB CBR1 PAK2 RPS4X DNAJA4 KRT36 PPP2R1A CCL21 LPA CCL24 CARHSP1 SPARCL1 MYLK MMP1 GCLC SLC25A6 ALOX12B KRT33B CTSA TIMP2 PECAM1 SPARC TINAGL1 CNBP COL12A1 CAPG PRKCD CYBB PAFAH1B1 PLA1A BIN2 CPN1 CAST NME2 PTMA EIF2S2 NPM1 RPS6 DHX9 PIP SLC30A1 AIDA MTPN RCN1 GCLM SLC22A4 RAB1A EMD GPLD1 SULT1A3 EIF4H MT-CO2 ST6GAL1 AGER CTSS ENSA PGAM1 NCCRP1 SRPX EIF6 PRR4 UXS1 MANF PPP1R3A LIPC AKR7A2 ANXA11 DECR1 WAS CAPNS2 S100A4 VCL SH3BGRL3 BDNF REG4 HPR SLC4A1 SFPQ CHST14 F10 COCH UBE2V1 KRT16 SCARB2 IDH2 ELANE MSN MYH10 CFHR5 INSL3 RPL23A SELENOP ORM1 EHD3 COL6A2 PSMB4 KRT2 SND1 EZR AMBP RPN1 ATP5F1C FSCN1 PSME1 SRC CP HYAL1 EEPD1 LORICRIN APOA1 LEFTY1 NUDCD2 SNCA COL14A1 RPL6 AK1 IGFBP4 MNDA TPT1 SRSF1 PPA1 GNA13 PXDN CLEC3B ASPRV1 PITPNB HBG1 FETUB PSMA1 ST13 MAP4 PGBD2 SNAP23 CPOX TMED10 RSU1 GGH EVPL MPP1 BGN SHBG APOB A1BG C4B_2 TGFB1 HNRNPA3 ACP5 PSMB5 MYL9 LUC7L2 GABARAPL2 KLK7 FGL1 CYB5R3 DDI2 SCPEP1 TGFBI SYPL1 GLUD1 RPS5 RHOA DSG1 TGM3 APOD ATP5MG WIPF1 PGK1 HBG2 SLC2A1 SERPINA4 CTHRC1 HMGN2 SNRPE TXN WFDC12 POF1B LAMA5 PLG ABHD14B FUT8 PTPN6 CALML3 TUBB6 S100A11 CSTB EHD4 SYCN GAPDH CHAD UBA1 IGFBP7 RPS2 ACTR2 ACTN4 TMEM212 CTSV SERPINA6 FGFBP2 PRDX3 MDH1 PGP HRG PSMC2 HLA-C COL6A1 CRISP3 HSP90AB1 LTBP2 HSPA8 PHPT1 PTPRJ NARS1 PNPLA8 SNRPF RPS9 COL27A1 SOD1 HBA2 BKGD RPS20 PRG4 ALDH9A1 HSPD1 UBE2D3 CA2 RBMX STC2 GP1BB ATG2A STOM CCT6A CAMK2D HSPG2 PSTPIP2 CALR PLEKHF2 EEF2 PAPLN NAP1L1 CHMP4B KIF2A PDXP LOX ESD WARS1 ALDH1A1 PSMA2 SERPINA11 SSR4 C4BPA PCYOX1 HTATIP2 PGM1 ATP6V1G1 CETP C9 ENPP2 YWHAB IMPA2 ACTG1 CTSC LMNA IGFBP6 MMRN2 TPM4 SNRPD3 HTRA1 PIN1 FCER1G CDC37 C7 ITGB1 HMGN1 ARF6 ATP6V0A1 CCL5 SLURP2 HNRNPR PKP3 PHGDH RPS18 STK24 CDSN ANTXR1 MEPE SRSF4 GMPR PCDH12 CCN5 OXSR1 GAS6 IL36G FCN1 ABI3BP FGB KRT10 ITGA2B APOA5 LGALS1 CCT3 STXBP2 PPP1CA MYL4 FERMT3 PDIA5 CPN2 CA1 GNAS ARHGDIB DBNL DMTN NHERF1 HAL RANBP1 ALB ANXA3 TUBB2A KRT13 PEBP4 PPP1R12B TMPRSS11D GLO1 IGF1 OTUB1 SPP1 NID2 FBLN1 C1S MCTS1 H1-2 CSNK1A1 CHRDL1 GPNMB CPNE3 C3orf85 THG1L PRAP1 SUMF2 LUM ATP6AP2 SELENBP1 GMFG TUBA8 HLA-DRB1 PON1 RPL12 PDCD6IP RALA CFH RAN ELOC DBI S100A2 NTS ILF2 PLA2G2A TYMP PI16 C6 SVEP1 HSPE1 HCLS1 BTF3L4 CD44 VPS25 PRDX1 ATP1B1 H1-4 ANXA1 DCD CNDP2 PCSK6 TST FKBP3 S100A8 TKT PDGFC PDIA3 GALNT16 COLEC10 F11R GP9 LMNB1 CPA4 DEFA1B RPL27 MYH7 PPP3CA RNASE7 NACA CRH SDR9C7 ADSL SERBP1 PEF1 HLA-B CRIP2 CD14 COL6A3 CDH1 PCOLCE2 GSTK1 TREML1 CA6 CD36 LBP CLU RPL13 CDH5 KRT4 KPNB1 FAH LFNG CLEC11A LDHB UBB TSKU SERPINC1 DHRS11 ACTBL2 RAB14 PRDX5 CAPNS1 B2M RBM8A DDX17 CSTA ATP6V0D1 EPB42 PPIB PROC KHDRBS1 BLMH SEMG2 PTGES3 RARS1 QSOX1 ARPC5 ITIH1 SERPINB12 RPL10A EIF4B TMA7 PLCXD1 PA2G4 DNASE1L2 BSG CAT ANGPT1 ERP44 YARS1 VIM LANCL1 P4HA1 CFB ANGPTL6 KRT5 C1QC A2ML1 CST6 GNB2 NDRG2 RASGRP2 PRKCB GC PSMB6 CLIC1 AFM TMED2 RNH1 CAPZA1 ARPC3 SERPIND1 CMPK1 APOA4 CKM PCDH18 SRGN INHBE HSP90AA1 RPSA APOA2 ANG EIF4E CTSH APRT GP1BA GNAI2 CRCT1 ANK1 ACTN1 LRRC47 RACK1 KIF5B DDOST SERPINF2 LAMP1 GCA ANGPTL2 GSN SFN H2AC8 PF4 ADD2 VCAM1 SEPTIN7 SLC25A3 GRHPR TNXB KRT75 KRT14 CDH13 DAZAP1 C1QB VCAN SERPINE1 RO60 HSD17B4 ARHGAP1 GTPBP1 EIF5 RAB10 TXNL1 MACROH2A1 DNAJB11 GSS SEMG1 F2 ADAMTSL4 SAA1 FCGBP VPS26A F13B ILK PIP4K2A LGALS3BP C8A RPL22 SDHA DSG2 JUP GNB1 PPBP RAB7A CFHR2 VWF S100A14 SERPINA3 APOC2 LYN TUBB4B KLK5 ASPN EIF3J MINPP1 ANGPTL8 FYB1 IL1RN PKP1 THBS1 RNASE1 LECT2 CD47 UQCRC2 ARPC2 GFRA2 ACP3 HNRNPAB CALD1 STK39 PSMA4 RPS16 CCT5 SLC39A10 YOD1 HNRNPDL PRSS1 TGM1 POSTN CLCN6 PLEK MPST CAMK2G HMGB3 SUB1 SLC25A5 APOC3 PPP2CB C19orf33 APOL1 VAT1 C3 PGLYRP2 MAPRE2 CCL16 NANS CFHR3 APOE KRT86 ESYT1 CD9 RHOG RARRES2 NAMPT CRABP2 LCP2 EWSR1 S100A12 NDRG1 S100A16 SCGB2A2 NUCB1 GNAQ DEK CFHR4 CTSG LCN1 TUBA4A GNPTG CD55 PRDX4 PYGB LAG3 PFN1 TRIM25 CFP GP5 PSMA5 CPNE1 PSAP RBP4 EIF5A DCN HNRNPD SSB COL5A3 CHGA IGFBP5 EPX LPL GAA DENR PDCD6 C1QA PDHA1 ARHGAP18 MARCO PSMA6 FBLN5 PPIA FLG2 SERPINB8 UQCRFS1 RPS17 SELP PROZ MMP2 PCBP2 TCP1 ITIH4 EHD1 SNRPB DNAJA2 MSLN TTN YBX3 GGCT VIT NPNT NID1 FKBP1A CFI AHCY PRRC1 CYB5A OGN CD109 SDC4 RPL11 CCN3 IMPA1 PSMB1 ALDH3A1 PSMD2 CCDC80 TUFM RPL7A MUCL1 KNG1 ORM2 TUBA3C ITGA6 TNFAIP6 DYNC1H1 CRYZ CNRIP1

Column: 41467_2024_46692_MOESM4_ESM.xlsx-Data_2-Differential_expression_genes_of_the_main_cell_types_between_the_control_group_and_BA_2-BTI-BTI
Genes (684): LITAF ELL2 TYMP SEC61B PELI1 CD3G SQSTM1 PHACTR1 PKM GAPDH DUSP1 UBC TENT5A DDIT3 ATP1B3 PDXDC1 ZFP36L1 TENT5C KLF2 TIMM17A PLP2 SMDT1 NR4A2 BCLAF1 UQCRB UQCR11 RBM38 DDX3X HELZ ATP5MJ HLA-B RALGAPA1 ZNF10 RPS3A CD7 CD44 AP1S2 SELPLG AREG RGS1 CASP3 SLAMF7 TMEM258 NFKBIA SPTAN1 GSTO1 RPS26 GNG2 HSP90AA1 FYN CD3D SERTAD1 UTRN GLS CALR DYNLL2 TSC22D2 CEMIP2 TIPARP WSB1 RPL23A ZNF331 SASH3 CLK1 DUSP10 G3BP2 VCAN IFITM2 CCNL1 NDUFS5 IRF2BP2 TSC22D3 STARD3NL COX5B ATP5F1E MAT2A CTSC EZR SMARCA2 CCL3 H2AZ1 NASP RPS24 LEPROTL1 ATP5MF AHNAK UQCRQ ISG20 PNP FCN1 SRSF3 ZYX CALM2 IFFO2 MT-ND3 PHLDA1 SKP1 PFDN5 DHRS3 SDF2L1 SOD2 PTGER4 JDP2 PRDX1 SLC2A3 CST7 IRS2 RNF144B ADGRE5 ISG15 HPGD TMA7 ALOX5AP RAB31 SMARCA5 TOP1 MSN IL10RA SRSF2 CD74 MAFF RPS12 NRBF2 UBL5 RGCC ARID4B RPL38 YPEL5 H2AC25 MIF JPT1 S100A4 PLPP5 ELOB ID2 ZC3HAV1 PNISR PSMA2 HNRNPH1 CKS2 RPL34 TUBA1A IL7R PPP1R16B SH3BGRL3 HLA-DQB1 EIF1 CREM BIN1 STK17B CRIP1 VCP FCER1G MYLIP RPS29 LAT2 THEMIS2 UBE2S RPS15 SLC7A7 TSPO G0S2 PRMT2 GZMH LST1 RNF125 SH3YL1 TMSB10 FOSB LAIR2 AMD1 MACF1 LMNA UQCRH PET100 TUBA1B JMJD1C ATP1A1 SOCS3 MT-CO1 MAP1LC3B HLA-DRB1 HNRNPA2B1 SELENOS DDX3Y UQCR10 CEBPD NDUFB4 RAC1 CHURC1 RHOB DNAJA1 MT-ND2 TPI1 NEU1 HMGB2 PER1 RPS11 TSPYL1 DIP2A IFIT3 ARL6IP1 GPR35 CD55 MCL1 ASXL1 RPL31 RPL27 SLC25A6 RMND5A ATP6V0E1 DDX5 CD247 ICAM1 RAC2 SRP9 ARL4C NLRP3 NPM1 COX4I1 SEC11A BNIP3L PIK3R1 CDC42SE1 LBH GSPT1 BTG2 CFL1 TBX21 HLA-DQA1 ANXA1 SYF2 LY6E S1PR5 NINJ1 RHOH RPL36A PFN1 MT2A IFITM1 TNFRSF13B SMAD7 TYROBP HERPUD1 PDE4DIP SERTAD2 AZIN1 TNFRSF1B PABPC1 SGK1 BIRC2 CD52 DYNLT1 PPP4C RPS14 HCST METTL9 PLK3 S100A6 CCL3L1 HIPK2 MAD1L1 ARHGAP24 EIF4EBP1 RPLP2 RPL41 GNB2 VIM ZEB2 BLVRA H2AX IFITM3 SPON2 IGFBP7 CEBPB ATP5MG BBC3 LDHA KLRC3 NFKBIZ LAMTOR5 PSMB4 PPP1R15A CARD16 B2M SAFB2 LILRA5 GBP4 RIN3 NR4A3 RAB8B EIF5 RPL27A RPS3 S100A10 RPS21 MT-CO2 CLEC7A CLDND1 KANSL2 FCER2 KLF6 CHMP1B PIK3IP1 IDS XCL2 POMP CDC14A H3-3A MT-ND4L PPFIBP2 SAT1 SH2D1B IFRD1 RBPJ UBALD2 MYADM CCNH IRF8 EGR1 PLEK RSRP1 CARD19 NHERF1 RPS8 IRF1 CSTA ZRANB2 EPC1 SAT2 MT-ND1 SRGN STK17A DENND2D RPL23 MBNL1 CLIC1 PLSCR1 HERC1 TUBB2A FOS TSPYL2 IRF9 CKLF RBM39 ZFP36L2 TXNIP CD8B NKG7 NUP214 TGFBI TRMT112 SLC15A4 FUS HSPH1 APOBEC3A EML4 PLK2 PYHIN1 TBCA MNDA MARCKSL1 G3BP1 BACH2 S100A8 SARAF H1-3 NUDT4 TNFAIP3 RPL8 YBX3 RGS3 DDIT4 KDM6B MT-ND6 NFKB2 EIF4G2 CD69 CD53 RPL37A CD8A LAMTOR4 JAK1 LGALS2 PRELID1 HSP90B1 BHLHE40 ATP5MC2 CALM1 FAM177A1 HNRNPC PIM3 RPS13 AKIRIN2 CTSW TMEM176A RPL7 MYL6 NAA38 MAP3K1 PPDPF LIME1 GABPB1 DYNLL1 PGD DUSP8 HSPD1 NAMPT CHD1 DNAJB1 XCL1 HSPA8 PLAC8 RPS17 ZNF24 WIPF1 ZFAND5 SYNE1 FKBP11 SNRPG ZFP36 HEXIM1 EMP3 HLA-DRB5 JUN BTG1 CTSD BAZ1A CD22 NFE2L2 NUCLEOLIN OST4 CKAP4 SLC25A37 RPLP1 NKTR RPL13A GZMB NFKBID BCL2L11 NOP56 H1-4 SERPINB9 RPL26 PTGDS TSPAN3 PPP1R15B NDUFB1 TMEM259 YWHAZ GATA3 TUBA1C RHOG TES BCL6 NFATC2 NRGN SEC62 ANAPC16 STXBP2 MAPRE2 FCRL1 JUNB SMG1 SERPINB1 TAMALIN SERF2 ZNF385A COX7B POLR2A IL32 PTRHD1 H4C3 DNAAF1 HLA-DPB1 SLC7A5 CCL5 RPS9 GOLGB1 HLA-C FLNA ZBTB1 GPSM3 SEC61G PMAIP1 CNOT2 SH2D2A HPCAL1 GRINA HNRNPA3 IER5L TMEM176B CITED2 SYAP1 JUND PRF1 FTL SBDS JMY CD3E EIF4A1 LY9 RPS28 CD14 S100A11 MKNK2 SOCS1 ATP5ME DDX39A EIF4A3 COX7C BNIP2 HNRNPAB FAM53C MIDEAS ESYT2 UPF2 EIF5A AKNA OAT CFD IL18RAP RPS27 COX6C NOP10 ZBTB16 PTPRE TLE4 HSPA5 FGFBP2 PIM1 RPS16 KLRD1 AUTS2 CDK17 ARL4A TRAF1 CDKN1A HSPA1B CCL4 NUFIP2 ODC1 BRI3 SPEN JMJD6 CD93 CXCR4 ALDOA CCL4L2 IER3 ARPC1B ITGAE ARFGAP3 IFI30 BST2 RPL39 REL TAGAP IFNG RPL22 HECA RPL37 CD38 MT-ND5 KLRB1 EIF4A2 DBI NDUFB9 HEBP2 SON IFNGR1 TUBB4B RPL36 HIPK1 PCNA GADD45A PFKFB3 SRSF5 ATF3 PCM1 LUC7L3 PTPRC IDI1 TKT ATP5PF CD83 ZBTB10 IER5 PPP2R2D NR4A1 RPS15A THBS1 DUSP2 IER2 FEZ1 ITM2B TOB1 MYOM2 PYCARD RASGRP1 POLR2K MANF GADD45B SMCHD1 MAP3K2 PABPN1 UBA52 TAGLN2 MIDN RPS18 UBB GNLY S100A9 SFPQ SLC20A1 DNAJB6 COX7A2 C5AR1 WNK1 HSP90AB1 ATP5MK RBP7 IVNS1ABP ZC3H12A ITPKB CBX4 ETS1 WDR74 EFHD2 BRD2 TUBA4A ATF4 COX17 CDA HLA-DPA1 POU2F2 RPS25 FOXO1 KDM2A HMGCS1 GCH1 SIAH2 KLRF1 PARP8 GPR183 MT-ATP6 ENC1 SRSF7 LGALS1 CD226 GABARAP ZFY CHD2 RELB CSRNP1 EIF2S2 S100A12 DUSP5 HLA-DRA DYNC1H1 GNAS OTULIN MT-ATP8 ARIH1 SLC3A2 GTF2B FAU MT-ND4 HSBP1 TRIM28 EVL USP3 SLC38A2 NCF1 RNASEK H3-3B RAB9A GYPC NDUFA1 CFLAR RPL35A MYO1F S100B NFKB1

Column: 41467_2024_46692_MOESM4_ESM.xlsx-Data_3-Unnamed_6
Genes (1184): UPP1 DNM2 CCRL2 EMC7 LONRF1 SRI PHF3 KLF10 NFE2L2 RPL26 DPYD RXRA ISG20 DDX60L DENND5A AK4 LYAR BACC1 PLIN2 S100A8 ASH1L CST7 SUSD6 GOLGB1 DMXL2 USP15 BIRC2 UBC BTG1 CD82 SDF2L1 PRKACA NKTR CTSW PTPRC TLE4 HM13 ATP6V1F LAMTOR4 SLC43A3 CALR CD151 PTK2B IKZF1 CRTAP IFITM3 TUBA1B ALDOA PPP1R15B EDEM1 MT-ND4 ST13 COX5A OAF PCBP1 NCOA4 SKIL CALHM6 ATP2B1 DCTN4 MYL6 SMCHD1 GZMB LILRB2 PGD CD48 CHCHD5 MIER1 ID1 CLIC1 RPS11 SMARCD3 SCARF1 CBLB SYNE2 BCLAF1 ARPC4 GZMM CXCL10 SLC7A5 RESF1 NFKBIZ NFKBIA COXFA4L3 FMNL3 RELT BACH1 STAB1 NOTCH2NLC CITED2 CTSZ GNAI2 PLD3 S100A9 RBX1 SAT1 MBNL1 SLA2 SETX POLR2A EIF1B COTL1 LILRB4 AGPAT2 TXN SESTD1 CREM FNIP2 LSP1 ROMO1 MDC1 RPS15A SNN CD7 SYNE3 UTY MYO1G ATOX1 KLRD1 MT-ND3 ITGAV FOSL2 UQCRQ SLC11A1 ADORA2A CD247 KCTD12 RAB20 CLEC4E RAB34 ALOX5 SLC25A6 NOTCH2NLA SMARCA2 SMCO4 ATF4 RHOC PSMA7 PGLS FGR ULK1 ATP5PD SSR4 STAT4 BRAF ARHGAP9 ARPC5 DSE SYNJ2 PLEK ARAP1 SELENOK ATAD2B MYO9B MARCKS H1-3 GBP1 BAZ1A THBS1 FCGRT IFRD1 PPP1R15A LGALS2 SULT1A1 C5AR1 PRPF3 NABP1 PCNX1 RAP1B CXXC5 DNAJC15 PFKFB3 SH3BGRL3 RHBDF2 IRF8 RALGAPA2 MTHFR DENND4A ARPC1B HSPA8 GZMH CPVL DDX3Y NDUFA11 ARHGAP26 MAPK6 DBI UBR4 PTRHD1 NPIPB5 EPG5 EPN1 PLEKHO2 FLNA RPS9 RYBP MXD1 PDLIM7 CCL5 TUBA4A MT-ATP8 MBOAT7 TRAF1 SMDT1 ERH PLIN3 NUP214 FMN1 MCL1 CHMP4B DEK UBE2J1 ENO1 RASGRP1 RNASEK CALM3 PRMT2IP ZAP70 LTBR RIN2 DDIT4 PPIB TYROBP ARRB2 PPCDC NUMB CD33 HCK TNFSF13 AHR NLRC5 CTSA RPS25 KLF2 SCAND1 DNAJB1 TLR2 SEC22B ATP5MC2 AIF1 TMEM39A BCL3 NBPF19 H2AZ1 ATP5F1E SDCBP TIMP1 SOCS3 TNFSF13B FYN EMP3 RPL37 BCL2A1 SRC ITK ATP6V1G1 MANBA CCNL1 RHOQ ZFP36 IRAK2 PSMA6 QSOX1 ID2 ODC1 NOTCH1 SPG21 STXBP2 HNRNPA1 PPP1R10 PSTPIP2 RBP7 OASL IL10RA TBC1D8 HSBP1 HMGA1 PSAP TRIP12 AKAP13 FLOT1 HRH2 DDX6 KMT2C SRSF7 TIMM17A GPX4 RNH1 NIBAN1 TSC22D3 VAMP3 FCN1 PPFIA1 TMEM176B SLC25A5 CPPED1 CAPG MAFG CD99 LCP2 ANPEP MCEMP1 S100A10 LGALS1 IFITM1 HMOX1 UBXN11 RHOH RPL7 SATB1 MAP4K4 S100A12 CXCR4 INTS6 MAPK1 RASSF2 ATG7 NRGN PDE7A NLRP3 CREG1 IFFO2 ACTN4 PTPN12 PPP1CA EIF4G2 PTGIR CD302 SH2B3 CARD16 GPSM3 NRIP1 VIM KYNU FAM177A1 LDHB PIP4K2A USF2 RPL10A SYTL3 SEC11A PHLDA2 RPL5 RHOA EEF1B2 SMAP2 TCF7 RPS17 COPE TAX1BP1 HNRNPF SAT2 CEBPB PLEC RPS29 LAMTOR1 SLC9A8 GNG5 VASP ATP6V0B ADAM17 ANKRD12 MCTP1 RPS18 FTL AGTRAP HNRNPAB IL1B NUFIP2 SLC39A8 OAZ1 SYNE1 IL32 RPL22 PELI1 CIRBP SRP9 ARIH1 POLR2L LGALS9 TXNIP UQCR11 ITM2B YBX3 DOCK4 ITGAX CXCL2 SEPTIN2 ACTG1 FAU ISG15 MEF2A NUP58 PRKCD CKAP4 RPL36AL SNX9 SPHK1 PTBP1 SCO2 ATP5ME ARFGEF1 KDM6B LPCAT1 PIK3R1 RPS27A CAPNS1 MGAT1 NADK NME2 EHD1 NIBAN2 CYBA STMP1 CAMKK2 SRGN ANXA5 RPL4 JUND RNF19A AMPD3 NR4A2 COPS9 SFT2D1 SLC11A2 KMT2A VAMP8 LEPROTL1 STAT2 RCOR1 EVL ANXA2 CDKN1A TMSB4X NDUFA2 SERPINB9 WARS1 TOM1 AREG CD36 COX17 MAPRE2 SQLE CCDC93 LILRB1 ALDH2 RPL17 SFPQ PIM3 SNX10 BST1 ADAR LY86 SYK TMEM41B DDAH2 STK17B NDUFB9 ADAM9 CASP1 CCL3L1 PRAM1 LST1 MT-ND5 PTGER4 MT-ND4L SERF2 RPL27 ARHGDIB GAS7 PRKCH TOMM5 IL1A ASAH1 SERBP1 RFX2 STK4 CYTH1 AOAH TRIM25 GPCPD1 LILRA5 ARHGEF2 SERPINA1 RASA2 KMO HSPE1 RPL39 KLF6 PYCARD RAPGEF1 RPS24 MICOS10 GLT1D1 DAPK1 GPR132 NKG7 NAA38 EEF1A1 SRSF4 CHST15 CYFIP1 LILRB3 FCGR2A CAPRIN1 TOP1 MYDGF PRDX5 SLC25A37 XRCC5 PTPRE UBA52 UBL5 IRF1 LAIR1 BNIP3L ANXA1 CNPY3 ACSL5 EZR SUGP2 IL1RN NOD2 PPP1R18 ARHGAP31 CXCL8 RAB31 PFN1 BLOC1S1 CCL20 RPL37A STK17A RPL14 PRRC2C SPI1 MIDEAS RLF IL2RG RBM38 ARPC3 ZNF207 MAPKAPK3 FCER1G RASA3 AP1S2 CLEC12A H1-2 LYN ECE1 TALDO1 LTA4H S100A11 TMEM14C NPC2 SPOCK2 B2M TPI1 TRAPPC5 CCL4L2 NICOL1 RNF125 CCSER2 CHCHD10 MT-ND6 BID HCST FOSB DDX17 TRA2B CELF1 PSMB4 ARID4B SOS2 RPS4X PLSCR1 RPLP0 EDF1 POMP PPP4C MCRIP2 ALKBH7 CYRIA AUTS2 HSP90AA1 RAC1 CARD19 SRP14 HERPUD1 TNFAIP3 DNAJB6 ZFC3H1 LSM8 HDGF ARL4C HIPK2 ABCA1 KLF4 TMEM258 RAB32 PDCD4 PLAAT4 GCH1 RPL38 RPS5 HLA-DRB1 MAML2 EIF4A1 SQOR USP36 CSF3R SEMA4A MPP1 WSB1 PLP2 GRB2 MON2 SMAD3 CTSB CLASP2 SPON2 WAS CD44 IER3 CTSH ATP5MK RPLP2 SENP5 HLA-DRA SARAF NFKB2 CENATAC PLBD1 PSMB3 C12orf57 APLP2 TREM1 CRIP1 RNF144B COX6B1 ZFP36L1 CDA TSPYL2 C19orf38 GLIPR2 CD6 STK40 MTSS1 DOCK5 WHAMM STK10 CTSD SF1 SRRM2 TMEM205 RNF145 COX6A1 VMP1 GLRX PRF1 ANTXR2 UQCRH CIMAP1B PSEN1 IL7R TLE3 PARP8 RETN OAZ2 RBM25 LFNG EPB41L3 MAP3K2 LYZ LIMK2 FNDC3B CCL3 SF3B5 CSTA GNG10 EPSTI1 PARVB SLC66A2 ATF5 SH3BGRL PSME2 MBD2 THEMIS2 DENND3 CLEC7A NEDD9 HNMT TPCN2 PDCD6IP DNAAF1 H1-4 AQP9 DDX24 MT-ND1 LEF1 GBP2 H2AX RPS19 EIF4A2 GCC2 ZNF331 FPR1 ATF3 CHP1 ABR TRIB3 RPS12 PDIA3 ETS1 TMSB10 JARID2 RANBP2 SEC61G RASGEF1B RGS19 TPD52L2 MACROH2A1 PLXNC1 COX7B RORA SLC43A2 CD52 EIF2AK3 SMG1 ATP2A2 CYBB TWF2 TBXAS1 ABLIM1 ARIH2 ERGIC3 ACSL1 GABARAP CHD1 BORCS7 JDP2 PGP BLVRB SEMA6B PTGES C1QBP PPIF YWHAZ GBP5 HIGD2A SELENOS HLA-E ETV6 NCF1 FKBP5 MED13L CTSS NPM1 CLEC4A RBM39 ACSL3 MNDA ADAP1 UBE2S NCOR2 MPST ZEB2 LEPROT PCGF5 WAC PFDN5 FCAR CNOT6L ZFYVE16 AKNA EIF5 VSIR H4C3 PPP2R5C ZNF385A BLVRA KDELR1 GSAP GAPDH PDE3B ZNF655 GSTP1 NOP10 LGALS3 EHBP1L1 DDOST PEDS1 EEF1G ATP5F1D SRSF11 LIMS1 MYO1F GZF1 HIF1A NINJ1 PTAFR PRPF40A TATDN2 CCL4 ATP6V0D1 GAB2 SLCO3A1 TGFBR2 TBK1 SLC6A6 RSRP1 NR4A1 YWHAG H3-3B FKBP1A ARL5B AGFG1 CCDC85C SLC7A7 GNA15 PCM1 ABHD2 BTAF1 P2RX7 COX4I1 TYMP CD68 SECTM1 SOD2 RBPJ RILPL2 IRAK3 RPS3 ATP5MJ MT2A TUBA1A MS4A6A KMT2E CD14 HPCAL1 QKI ZC3H12C TNFAIP6 KDELR2 PIK3R5 IER2 NDFIP1 TNFAIP2 ACTB NCF4 HNRNPA2B1 ZMIZ1 SMS GPR84 CD93 GGA1 SLC38A1 PTX3 BRI3 MT-ATP6 IFI6 EPB41 P4HB CAMK2D UBB SLC49A4 UQCRB ARL6IP5 MRPL14 JMJD1C YME1L1 SLC30A7 ELOB MTMR3 GNB2 NFKB1 TMEM256 APOBEC3A FGFBP2 ATP5MG PHACTR1 CKLF FUS HIVEP1 OGA IRF9 MID1IP1 ATP6V0C CFD STK24 PID1 LBH BASP1 CYB5D1 TM9SF2 GLTP CSNK2B DRAM1 SLC2A6 TSC22D2 ST3GAL1 CD63 STAT3 LDLR SLC16A3 PARP14 SCML1 SDC4 KDM6A PLXNB2 ASPH IFITM2 RNF19B FTH1 IFIT3 VEGFA PTPRJ IFIT2 CD3D RASSF5 UFC1 H3-3A RGS1 TKT IGSF6 DDX3X CYTIP NEK7 MAP3K8 NDUFA1 IFNGR2 TMEM131 CFP PILRA TUBB4B ARHGDIA RUFY3 FOXP1 NDUFS7 GK PRKAG2 EFHD2 IFI30 PSMB8 BATF3 TNIP1 CD83 SLC15A3 UBE2R2 LACTB RPSA LRRC25 GNLY NDUFB1 PNPLA8 YWHAQ EVI2B TXNDC11 C3AR1 MYADM PCGF3 CSNK1A1 CXCL16 B4GALT5 PIK3IP1 SEC61B ATP6AP1 RPS16 TAF1D LIMD2 PDLIM5 GRINA NONO UBE2N ADGRE2 NUCLEOLIN MGAT4A HOOK2 SERP1 TIMP2 HLA-DMA NCF2 MS4A7 SIRPA CCND3 MANF RNASET2 SIPA1L1 CD69 METTL9 PDE4B CPD LILRA2 NKIRAS2 RNF130 MIF MAFB PIK3AP1 DUSP2 PLAUR PDXK SIRPB1 POU2F2 RNPS1 LY96 ETS2 AP2S1 ZC3HAV1 OSBPL8 AGAP3 PCNP NECTIN2 PKM C1orf162 DDX5 RPL31 WDR83OS ZNF267 NDUFB11 SELENOT JAK1 RWDD1 BRD2 CTNNB1 S100A6 VCAN MAP3K11 LTB SHKBP1 STAT1 PLEKHG2 PDE4D WDR11 LRP1 EIF3K HERC1 TOB1 H1-10 MTPN JUNB GRN ERGIC1 CSTB GPR35 CASP8 GOLGA4 PECAM1 CCNH RPS6 TGFBI TCIRG1 HNRNPD ZFP36L2 LAPTM5 CRYBG1 DUSP6 NFAT5 CALM1 RPLP1 WASF2 G0S2 PMAIP1 ARL8A TMEM219 PTGER2 BRK1 RAB10 ZFAND3 TIPARP RPL13A XRN1 PET100 SREK1 PABPC1 PCF11 FERMT3 KDM7A COMT RHOG GMFG FAM133B CD3E RPL23 DIAPH2 TCF25 FBP1 EIF4EBP1 ICAM1 TMEM167A NAMPT TLE5 REL CEBPD AHCTF1 SPTAN1 TMEM176A HSP90AB1 MFSD11 POLR2E IFNAR1 ADAM8 PTBP3 CDK17 PAG1 TAGLN2 EMILIN2 RLIM RUNX1 ZSWIM6 SEC62 MZT2B TSPO AFF4 SPAG9 BEST1 HEBP2 HNRNPH1 EEF1D CFL1 RPS20 CITED4 PRELID1 RPL36A RPL34 RSL1D1 MPEG1 SBF2 HLA-C GSTO1 TNFRSF1B ALOX5AP S100A4 CHD2 JUN NOTCH2 SEPTIN7 GLS RC3H1 PDE4DIP RPL3 IDH3G NUP98 STX11 MTMR11 COX5B TCP1 CELF2 AP2M1 P2RX4 SH3BP2 SERPINB1 ARL8B ZYX SOCS1 MAP2K3 IPMK MTCH1 IL15 SRSF2 RPS8 RNF181 PTPRCAP EEF2 HES1 KHDRBS1 GSPT1 CST3 ATP13A3 OSM ZBTB7A PTPN6 IVNS1ABP PPP1R16B KLRB1 PURB MAP3K20 HSPA5 DOK3 ATP5MF SLC38A2 PAK2 RPS27 ARF5 COX8A CD300E

Column: 41467_2024_46692_MOESM4_ESM.xlsx-Data_4-Differential_expression_of_genes_in_the_main_MS1_related_cells_of_the_control_group_and_BA_2-BTI-BTI
Genes (192): USP12 RPS15 HSP90B1 HLA-DRB5 RPL7 CD44 UBC SLAMF7 SAT1 SRGN BNIP3L RPL26 CDC42EP3 FOSL2 RPS15A NFKBIA ACADVL MCL1 PPIF PLAUR RAB31 RPS8 MIF RPL18A TMEM258 AMPD3 EEF1G RPL23A CPVL SYF2 RPL32 GAPDH NR4A2 IFITM2 HLA-DPB1 MT-ND4 PPP1R15A DAPK1 DDX5 PGAM1 RPS14 PDE4DIP BST2 CD74 TMEM176A HLA-DRA DNAAF1 BLVRA POLR1D TSPO KLF10 CCL3L1 MS4A7 MANBA RPS6 NDUFB2 VMA21 PPDPF RAB10 LYZ CD83 RPS3A DNAJB6 G0S2 CASP1 AQP9 RPLP0 GADD45B SFPQ HNRNPA2B1 RPL7A RPL37A HLA-DQB1 UQCRB TMEM176B LDHA SRC FOS FOSB SPHK1 ANXA5 TCF7L2 RPS24 HPCAL1 ADGRE2 PHLDA2 RPL37 RPS4X RASSF4 CSRNP1 NFKB1 MGLL RPL8 MYO9B IER3 KDM6B GPR183 CSTA KLF6 ZFP36 EEF1B2 ABCA1 RPL19 ATP5ME RAPGEF2 ADA RPL29 MAFB ATP13A3 CDA RPL41 TIPARP TBC1D8 MAP3K8 CXCL8 RPL31 CD52 HLA-DQA1 DENND5A TRIB3 STK17B MTHFD2 RPS26 RPL35A RPL3 SERPINB1 TKT TUBA1C RPS3 SLC2A6 CCL4L2 RPL5 TRAF1 TUBB4B SEC61G AP1S2 FUS IER2 THBS1 CXCL16 TPI1 NINJ1 HSBP1 EIF2S2 MAP2K3 RPL30 DDIT4 CALM1 PSMB4 SOD2 RPS12 ACTG1 BCL2A1 SMDT1 RPS18 PHACTR1 CDKN1A RPS13 SLC12A7 RPL10A TMA7 CHMP1B MT-ND5 WTAP TRIB1 IFRD1 IGSF6 HLA-C PILRA CTSH RPL36A PSAP ACSL1 BEST1 RPS23 DUSP2 LDLR IRAK2 PIM1 SERTAD1 VCAN MTSS1 APEX1 CCNL1 DMXL2 EHD1 NACA SERPINB9 CKLF HLA-DPA1 HLA-DRB1 BASP1

Column: 41467_2024_46692_MOESM4_ESM.xlsx-Data_5-Unnamed_5
Genes (130): SYTL2 SMCHD1 FAM117A TSPYL2 AHNAK RGS1 CD69 KLRD1 SPON2 ABI3 BMAL1 MCUB ZNF331 PIK3R1 FAM177A1 PDE4B CLDND1 STK10 CHST12 LTB EZR CRIP1 H4C3 SOCS3 ITGB2 CYFIP2 PRF1 RPS26 AUTS2 HCST EFHD2 DSTN S100A6 CDKN1A PLK3 BHLHE40 MT2A GLUL RAP1B YWHAQ GZMH PELI1 OSTF1 TBX21 SMAD7 PKN1 CAMK4 H1-4 IL7R JUND GTF3C1 PATL2 S100A4 NKG7 CMC1 ITGAL SASH3 TSC22D4 NHERF1 TXNIP SLC3A2 CCL4L2 IFIH1 HOPX NR4A2 CREM DHRS7 PTPRE NFKBIZ LGALS1 ITGB1 GZMK TUBB GZMB SYF2 C1orf21 MATK SAT1 MXRA7 COTL1 FCGR3A ARL4C DUSP1 GNLY ADGRG1 FTH1 PLEK FOS NFATC3 FAM53B CD74 IFITM2 HSPA1B JUN SH2D2A TNFSF9 TCF7 PTPN18 DUSP10 DNAJB1 CTSW CD247 BCL3 R3HDM4 DUSP2 DDX39A CD6 FOSB DEK CCDC88C PBXIP1 H1-3 NCK2 RHBDD2 SPN SUN2 FLNA S1PR5 CD52 FGFBP2 RGS3 GSTP1 LEPROTL1 RGCC JUNB ZEB2 YBX3 RPL13 PABPC1 HSPH1

Column: 41467_2024_46692_MOESM4_ESM.xlsx-Data_6-Differential_expression_genes_of_B_cell_subsets_in_the_control_group_and_BA_2-BTI-BTI
Genes (75): IFRD1 HSPA5 DUSP1 CRIP1 MT-ND4 GADD45B DYNLL1 JUND HSP90AA1 RPL22 LY9 DDIT3 CD83 EIF4A2 HLA-DQA1 KLF6 TUBB4B ZFP36 RPL4 RPS28 SMDT1 PRR7 IRS2 HLA-B RPS15 IER2 RPL35A HLA-DRB1 NUCLEOLIN FOS NEU1 RPL21 MAP1LC3B HLA-DQB1 HSPH1 RPL37A HLA-C TMA7 H3-3B PRDX1 SRSF7 RPS26 CD74 MT-CO2 RPS14 RPS29 DUSP2 FOSB ATP5F1E CALR TUBA1A HSP90AB1 CCNL1 JUN EIF4A3 UBE2S HSPA1B SERTAD1 SQSTM1 RPL39 RPL37 RHOB ARHGAP24 DNAJB1 HSPA8 HLA-DQA2 TAGLN2 RPL34 SLC20A1 KLF2 RPS27 RPS21 MARCKSL1 SRSF2 PPP1R15A

Column: 41467_2024_46692_MOESM4_ESM.xlsx-Data_7-Unnamed_1
Genes (49): DLD FASN XCL1 COTL1 KLF2 PRDX1 MFGE8 RAB3IL1 KLRD1 SULT2B1 RETN ATP5PD LAIR2 LTB ATP5PO IL7R GNLY F11R FABP9 PGK2 ARHGAP45 C6orf58 FOS LIMS1 TFPI MT-CO2 FOSB RDH12 DDIT4 CCL4 LMNA SMDT1 CRIP1 TMA7 IFRD1 SELENOP ILK CD47 TCF7 ATP5MG PGM1 DUS2 PHGDH MYOM2 CCL5 SYTL4 ATP5F1E CSRP1 RGCC

Column: 41467_2024_46692_MOESM4_ESM.xlsx-Data_7-Unnamed_2
Genes (85): CD47 ARHGAP45 IFITM3 PRDX1 PGM1 CMC1 F11R CARHSP1 RPL37 ATP5F1C FOS THBS1 DLST ALDH7A1 RETN TMEM176B PRF1 IFRD1 RGCC PHGDH FASN SULT2B1 RPL37A TUBA1B HSPA8 KLF2 ITGA2B IL7R LIMS1 DUSP2 MYOM2 ATP5MG TCF7 HSP90AA1 ALOX5AP ARHGAP24 EPX ENO3 GZMB FCER1G LGALS1 RPS26 GZMH CCL4 UNC13D SYTL4 CRIP1 SMDT1 PLCXD1 LTB LMNA HSPH1 GNLY TMA7 PSMD12 MT-CO2 XCL1 CCL5 HSPA1B TMEM176A RDH12 ADGRG1 TUBB4B LAIR2 TFPI RPS21 KLRD1 COTL1 SELP GZMK DNASE1L2 DNAJB1 DLD ATP5PO PGK2 RPS29 ILK ATP5PD DDIT4 DNAAF1 MFGE8 FOSB ATP5F1E CSRP1 FGFBP2
